Source: Rummagene, which extracts columns of genes from supplementary tables. Genes are given as human symbols even where the study used another organism, and not in the table's order.

Genes (5): ARIH1, CS, MAP3K14, NMI, PTPRU
Column: 41598_2025_Article_31496.nxml-Table_27-Metric

Paper: PMC12749389
